Paper: PMC9165885
Gene lists read by software from the paper's tables and supplementary files (Rummagene). Names were converted to human gene symbols, whatever the organism studied; row order is not kept.

Column: pone.0269481.s001.docx-0-Gene_name
Caption: alleles and coding DNA sequences (CDS) were investigated for 41 genes (Table 1 and **S1 Table**)  The source of the conventional reference alleles for the 41 blood group genes.(DOCX)  Click here for additional data file
Genes (42): A4GALT, ABCB6, ABCG2, ABO, ACHE, ACKR1, AQP1, AQP3, ART4, B3GALNT1, BCAM, BSG, C4A, C4B, CD151, CD44, CD55, CD59, CR1, ERMAP, FUT1, FUT2, FUT3, GATA1, GBGT1, GCNT2, GYPA, GYPB, GYPC, ICAM4, KEL, KLF1, RHAG, RHCE, RHD, SEMA7A, SLC14A1, SLC29A1, SLC4A1, SMIM1, XG, XK
